Paper: PMC4779817
Gene lists read by software from the paper's tables and supplementary files (Rummagene). Names were converted to human gene symbols, whatever the organism studied; row order is not kept.

Column: MI2016-4375120.nxml--Unnamed_0
Genes (8): IFNA1, IL10, IL17A, IL1B, IL4, IL6, TNF, VEGFA
